Gene lists read by software from the paper's tables and supplementary files (Rummagene). Names were converted to human gene symbols, whatever the organism studied; row order is not kept.

Genes (6): MRAS, RAP1A, RRAS, ERAS, KRAS, DIRAS2
Column: 41467_2022_Article_32811.nxml--Protein

Paper: PMC9464187
